Gene lists read by software from the paper's tables and supplementary files (Rummagene). Names were converted to human gene symbols, whatever the organism studied; row order is not kept.

Genes (5): CCND1, CFL1, MMP9, PLD1, SNAI1
Column: CTM2-11-e366-s001.doc-0-CFL1
Caption: Scientific (Waltham, MA, USA)). The sequences of shRNAs and siRNAs are presented in Table **S1**  Table S1  Click here for additional data file

Genes (750): ABAT, ABCA6, ABCB1, ABHD10, ABRACL, ACAD8, ACADL, ACADM, ACADS, ACADSB, ACADVL, ACBD5, ACOT13, ACOX1, ACOX2, ACSF2, ACSL5, ACSS1, ACSS2, ACSS3, ACTA2, ACTC1, ACTN1, ADAMTS8, ADGRG1, ADH1A, ADH1B, ADH1C, ADH4, ADH6, ADHFE1, ADSS1, AEBP1, AFM, AFP, AGL, AGPAT5, AGR2, AGXT, AGXT2, AHCY, AHSP, AIFM1, AIMP2, AK1, AKR1A1, AKR1B10, AKR1C1, AKR7A3, AKT2, ALB, ALDH1A1, ALDH1B1, ALDH2, ALDH4A1, ALDH5A1, ALDH6A1, ALDH7A1, ALDH8A1, ALDOB, AMBP, AMDHD1, ANK1, ANXA10, ANXA13, ANXA4, AOX1, AP1G2, APIP, APLP2, APOA1, APOA2, APOA4, APOC1, ARF6, ARG1, ARHGAP25, ARHGAP30, ARL8A, ARSD, ARVCF, ASCC3, ASGR2, ASL, ASPDH, ASPH, ASPN, ASS1, ATOH1, ATP1B3, ATP5F1E, ATP5IF1, AZGP1, AZU1, BAG3, BCAT1, BCKDHB, BCR, BDH1, BKGD, BPGM, BPHL, BPI, C10orf120, C1QC, C2orf72, C2orf80, C5, C6orf89, C9, CA1, CA2, CA3, CALD1, CAMK2D, CARHSP1, CARS1, CASP3, CAV1, CAVIN1, CCDC88A, CD109, CD209, CD58, CDA, CDC42EP4, CDV3, CEACAM6, CEACAM8, CEBPA, CEBPZ, CELF1, CEP72, CETN2, CFAP73, CFHR1, CFHR3, CFL1, CGNL1, CHCHD10, CHI3L1, CHKB, CHRAC1, CHST4, CIAO1, CIAO2B, CISD1, CISD3, CKMT1A, CLIC1, CLIC2, CLPTM1L, CLU, CLYBL, CMBL, CMC4, CNN1, CNRIP1, COBLL1, COCH, COL12A1, COL15A1, COL1A1, COL1A2, COL5A2, COL6A2, COMMD3-BMI1, COMT, COQ8B, CORO2A, COX17, COX6C, COX7A2L, COX7C, COXFA4L3, CPNE1, CPS1, CRELD2, CRIP1, CROT, CRP, CRYAB, CRYL1, CSRP1, CSRP2, CT47A1, CTHRC1, CTNNA2, CTSE, CYB5A, CYB5R1, CYBB, CYP27A1, CYP2A6, CYP2C9, CYP2D6, CYP2S1, CYP3A7-CYP3A51P, CYP4A11, CYP4A22, CYP4F2, CYP8B1, D2HGDH, DAO, DCN, DCXR, DDX39A, DDX50, DECR1, DEFA1, DGKA, DHCR24, DHCR7, DHRS2, DHRS3, DHRS4, DHRS7, DHTKD1, DICER1, DIPK1A, DLD, DMAC2L, DMGDH, DNM1L, DNMT3A, DOCK2, DOCK4, DOHH, DPT, DPYS, DPYSL5, ECH1, ECHDC2, ECHS1, ECI1, ECI2, ECM1, EEF2, EHHADH, ELANE, ELFN1, EMILIN2, ENO3, ENTPD5, EPB41L3, EPHX1, EPS8L2, ERO1A, ETFA, ETFB, ETFDH, EXD2, EXOC3L4, FAH, FAHD2A, FAM162A, FAM50A, FAU, FBN1, FBP1, FCHO1, FCN2, FECH, FGA, FGB, FGG, FGL1, FKBP11, FKBP3, FLNB, FMO3, FMO5, FNBP1, FNBP1L, FTCD, FUOM, FXN, FXR2, G6PC1, GAGE1, GALE, GALM, GALNT1, GANAB, GATM, GCDH, GCLM, GEMIN6, GFER, GFPT1, GGA2, GLDC, GLRX5, GLUD1, GLYAT, GMIP, GNMT, GNPNAT1, GOLPH3, GOT2, GPD1, GPX3, GRHPR, GSK3B, GSTA1, GSTM1, GSTM2, GSTP1, GSTZ1, GTF2F1, GTF3C4, H1-0, H1-4, H6PD, HAAO, HACL1, HADH, HADHB, HAL, HBA1, HBA2, HBB, HBD, HBG1, HBQ1, HBZ, HECTD4, HEYL, HIBCH, HLA-A, HLA-B, HLA-C, HLA-DPA1, HLA-DPB1, HLA-DQA1, HLA-DRA, HLA-DRB1, HLCS, HMG20A, HMGA1, HMGCL, HMGCS2, HMGN1, HNMT, HNRNPA3, HOGA1, HOPX, HPD, HPGD, HSBP1, HSD11B1, HSD17B13, HSD17B4, HSD17B6, HSD17B8, HSPA12A, HSPA1B, HSPA4L, HSPA8, HSPE1-MOB4, IDH1, IDH2, IDI1, IFI27, IFI44, IFITM3, IGK, IGL, IGSF8, INPP5K, INTS10, IQCE, IQGAP2, IRAK1, ISYNA1, ITGA2B, ITPR1, IVD, KCTD13, KDM1A, KGD4, KHK, KIF13A, KPNA4, KRT14, KRT19, KRT20, KRT9, KXD1, LAMP2, LCN2, LDAH, LDB3, LDHD, LGALS1, LGALS4, LHPP, LMNA, LMOD1, LOC102723971, LPCAT3, LRCH4, LRRC25, LSM14A, LSR, LTBP1, LUC7L3, LUM, LVRN, MAN1B1, MANF, MAOA, MAP2, MAP3K10, MARCKSL1, MATN2, MBL2, MCCC1, MCEE, MECR, METTL1, MEX3A, MFAP2, MFAP4, MFGE8, MGST1, MGST2, MMP2, MMP9, MMUT, MOCS1, MPDU1, MPO, MRPL27, MRPS14, MRPS5, MSRA, MT-CO2, MTARC2, MTCH2, MTHFD1, MUC1, MUC13, MUC5AC, MX1, MYH11, MYL6, MYO10, NAAA, NADK2, NBEAL1, NDRG2, NECAB3, NHEJ1, NIT2, NME1-NME2, NNMT, NNT, NOC4L, NPL, NR2F1, NT5C3B, NUCKS1, NUCLEOLIN, NUDCD2, NUDT5, NUP85, OAF, OCIAD2, OLFM4, OLFML3, OPLAH, OPTN, ORM1, OSBPL3, OTC, OTUD7B, P3H2, PACSIN3, PAGE2B, PAGE5, PAMR1, PBLD, PC, PCBP1, PCBP3, PCCA, PCK1, PCMTD1, PDIA2, PDIA3, PDIA4, PDK2, PDK3, PDLIM7, PDP1, PDPK1, PDZK1, PEBP1, PECR, PEX1, PF4, PGM5, PHB1, PHF3, PHIP, PHLDA2, PHYH, PHYHD1, PIGG, PIK3CA, PIPOX, PKP2, PLA2G12B, PLEK, PLEKHA6, PLEKHA7, PLSCR1, PLVAP, PNMA5, POFUT1, POGLUT3, POLR1B, POMGNT1, POMT2, PON1, PON3, POTEF, POTEI, PPA2, PPP1R14A, PPP1R14B, PPP2R5C, PRDX2, PRDX3, PRELP, PREX1, PRKAB2, PRKACA, PRKAR1A, PRKAR2B, PROCR, PRXL2A, PSMB10, PSME2, PTER, PTGIS, PTGR2, PTMA, PTPN2, PTPRS, PTRH1, PUDP, PUF60, PXMP4, PYGL, PYM1, RAB24, RAB31, RAB7A, RAI14, RALY, RANBP3, RAP2A, RBBP9, RBM12B, RBM33, RBMX, RBP1, RBP4, RCOR1, RDH10, RDH11, RDH13, RDH16, RETREG2, REV3L, RGN, RHOA, RIDA, RMDN2, RNASE3, RNF20, RPF1, RPL28, RPL29, RPL34, RPL35, RPL35A, RPL36AL, RPL37, RPL37A, RPL39, RPS15, RPS29, RPS6KA5, RPS6KB1, RRAGB, RRBP1, S100A1, S100P, SAMD4B, SAMD9, SASS6, SCCPDH, SCD, SCFD2, SCIN, SCPEP1, SDC1, SDC2, SDHA, SDHB, SDHD, SDR39U1, SEC14L2, SEPTIN9, SERPINA1, SERPINB6, SERPIND1, SERPINE2, SFRP2, SFXN2, SFXN4, SH3D19, SHMT1, SLC15A4, SLC25A1, SLC25A10, SLC25A18, SLC25A20, SLC25A4, SLC25A5, SLC27A2, SLC27A5, SLC29A1, SLC2A2, SLC34A3, SLC35F6, SLC37A4, SLC4A1, SLCO1B1, SLMAP, SMOC1, SNAP29, SNCA, SNRPB, SNRPD1, SNX27, SOD3, SORD, SP110, SPARC, SPCS1, SPECC1, SPG7, SPNS1, SPTA1, SPTB, SRP9, SRPX2, SSC5D, ST6GAL1, STARD5, STBD1, SUCLG1, SULT1A3, SULT2A1, SUPT6H, SYNE1, SYNM, TACO1, TAF15, TAGLN, TBC1D20, TBK1, TDP2, TERF2IP, TES, TG, TGM3, THBS1, THEM4, TIMM17B, TINAGL1, TK1, TKFC, TLE2, TLR7, TMA16, TMBIM6, TMEM11, TMEM179B, TMEM63B, TMPO, TMT1A, TMT1B, TNC, TNFAIP6, TOM1L2, TOR1AIP1, TOR1AIP2, TPM1, TPSB2, TRAF2, TRIM32, TRIM67, TRPV2, TSPAN8, TSPAN9, TST, TSTD1, TTBK2, TTC9C, TTPA, TUBB8, TXNDC9, TXNRD2, UAP1L1, UBE2V2, UCHL1, UGP2, UGT1A1, UGT1A3, UGT1A4, UGT1A6, UGT1A8, UGT2B10, UGT2B15, UGT2B7, UMODL1, UQCC3, VAMP8, VAV1, VCAN, VDAC1, VPS16, VPS26C, VPS29, VSNL1, VWA1, WDR26, WDR43, WDR45, WRNIP1, YBX3, YTHDC2, ZC3H4, ZNHIT6, ZNRF2
Column: CTM2-11-e366-s007.xls-Sheet1-Unnamed_1
Caption: change > 1.2 and p < 0.05, 946 differentially expressed proteins were recognized (Table **S2**)  Table S2  Click here for additional data file

Paper: PMC7982636
